Source: Rummagene, which extracts columns of genes from supplementary tables. Genes are given as human symbols even where the study used another organism, and not in the table's order.

Genes (13): PCDHA1 PCDHA10 PCDHA12 PCDHA13 PCDHA2 PCDHA4 PCDHA5 PCDHA6 PCDHA7 PCDHA8 PCDHA9 PCDHAC1 PCDHAC2
Column: 13104_2025_7090_MOESM4_ESM.xlsx-S5-Unnamed_1

Genes (15): PCDHGA1 PCDHGA10 PCDHGA11 PCDHGA12 PCDHGA2 PCDHGA3 PCDHGA6 PCDHGA7 PCDHGA8 PCDHGB1 PCDHGB2 PCDHGB3 PCDHGB7 PCDHGC3 PCDHGC4
Column: 13104_2025_7090_MOESM4_ESM.xlsx-S5-Unnamed_6

Paper: PMC11748568
